Paper: PMC6579486 (part 1 of 2)
Gene lists read by software from the paper's tables and supplementary files (Rummagene). Names were converted to human gene symbols, whatever the organism studied; row order is not kept.

Column: mmc2.xlsx-Readthrough_genes-gene
Caption: See also Figures S3 and S4 and **Table S2**  Table S2. Genes Regulated in a SCAF4 or SCAF8-Dependent Manner, Related to Figures 3, 5, and 6
Genes (1272): AARD AASS ABCC1 ABCC4 ABHD13 ABHD17C ABL1 ACADSB ACER3 ACSL3 ACSL6 ACTL8 ACTR1A ACTR3B ADAMTS15 ADAMTS17 ADAMTS19 ADAMTS6 ADCK1 ADD3 ADGRG6 ADGRV1 ADIPOR2 ADK AFAP1 AFF2 AFG2A AGO4 AHNAK2 AHR AKAP6 AKAP7 ALCAM ALDH1A2 ALDOB ALG10B ALG13 ALMS1 ALX1 AMD1 AMOTL1 ANK2 ANK3 ANKRA2 ANKRD29 ANKRD50 ANKS6 ANO5 ANOS1 ANTXR1 ANXA2 ANXA5 AP2A2 AP3B1 APAF1 APCDD1 APLP2 APMAP APP APPL1 APTX ARFGEF3 ARHGAP11A ARHGAP17 ARHGAP19 ARHGAP20 ARHGEF10L ARHGEF12 ARHGEF28 ARHGEF7 ARID1B ARID5B ARK2N ARL5A ARL5B ARL6IP6 ARMC8 ARPC5 ARSB ARVCF ASB7 ASCC1 ASCC3 ASNS ASPH ASPM ASPNAT ASXL2 ATAD2B ATF6 ATG4C ATG5 ATP10D ATP13A3 ATP5PO ATP6V0A2 ATP6V1H ATP9A ATRNL1 AUTS2 B3GALT1 B3GALT5 B3GNT2 BACE2 BARD1 BARX2 BAZ1A BCL11A BCL11B BCL2 BICC1 BICD2 BLOC1S5 BMAL2 BMP3 BMPR1B BMS1 BOC BOD1 BRCA2 BRD4 BRIP1 BRWD3 BTAF1 BTBD3 BTF3L4 BTG1 BUB3 BUD13 BZW2 C1D C1GALT1 C1orf21 C21orf91 C2CD5 C3orf38 CA13 CAB39 CACHD1 CACNA2D1 CACNA2D3 CALM2 CAMK1D CAND1 CAP2 CASP3 CASP7 CASP8 CAV1 CBLB CBLL1 CCDC50 CCDC6 CCDC91 CCN1 CCNJL CCNT2 CCSER2 CD109 CD274 CD2AP CD320 CDC123 CDC14A CDC27 CDC42EP3 CDC7 CDC73 CDCA4 CDH2 CDIN1 CDK14 CDK19 CDK5RAP2 CDK8 CDKAL1 CDS2 CELF2 CEMIP2 CENPC CENPF CENPI CEP120 CEP128 CEP164 CEP170 CEP350 CEP43 CEP44 CEP70 CEP85L CEPT1 CERS6 CHD7 CHEK1 CHIC1 CHML CHMP2B CHN2 CHORDC1 CHSY1 CHSY3 CLASP2 CLCN5 CLDN1 CLEC16A CLHC1 CLIC5 CLIP4 CLN6 CLVS2 CMC2 CNOT4 CNOT6L CNST CNTLN CNTN1 CNTNAP3 CNTNAP3B COA7 COBL COG2 COL21A1 COPS2 CORO1C CPEB2 CPEB4 CPS1 CPSF2 CREB3L2 CREB5 CRISPLD1 CRK CSNK1G3 CSRNP3 CTDP1 CTIF CTPS2 CTSC CTTNBP2 CUTC CWC22 CXXC4 CYB5R4 CYBRD1 CYCS CYFIP2 CYLD CYP26B1 CYP4V2 CYREN CYTH1 DAB2IP DACH1 DCAF16 DCAF5 DCDC2 DCPH1 DCUN1D2 DDHD1 DDX10 DDX18 DDX31 DENND5B DERA DESI2 DIAPH2 DIAPH3 DICER1 DIS3L DISC1 DISP1 DLG3 DMRTA1 DNAJB6 DNAL4 DNMBP DOCK1 DOCK4 DOCK9 DPY19L2 DPY19L3 DPYSL2 DPYSL3 DR1 DROSHA DSEL DST DTL DTWD1 DTWD2 DUSP10 DUSP6 DYNC2H1 DYNC2LI1 DYNLT3 DYRK1A DYRK2 DZIP1L E2F3 E2F7 EBF1 EBF2 ECPAS EDEM3 EDIL3 EEA1 EFCAB11 EFEMP1 EFNA5 EGLN3 EIF3H EIF4E EIPR1 ELAC1 ELAPOR2 ELP3 EMB EMP1 EMSY EN2 ENOPH1 ENOX2 EPB41L2 EPDR1 EPG5 EPHA3 EPHA4 EPHA7 EPHB1 EPS8 ERBIN ERC1 ERCC6L2 ERGIC1 ERI3 ETFA ETNK1 ETS1 ETV6 EXOC2 EXOC4 EXT1 EYA1 EYA4 FAM107B FAM114A2 FAM120B FAM120C FAM124A FAM13B FAM168B FAM171A1 FAM174A FAM174B FAM221A FAM91A1 FANCL FASTKD2 FAT1 FAT4 FAXC FBLN1 FBN1 FBN2 FBXL5 FBXO22 FBXO4 FBXO7 FBXO8 FBXW11 FDX1 FEM1B FEM1C FERMT2 FERRY3 FGF13 FGF9 FGFR2 FILIP1 FKBP7 FKTN FLRT3 FLVCR1 FMN2 FMNL1 FNIP2 FOXO1 FOXO3 FOXP1 FRMPD4 FTO FUBP1 FUT8 FYCO1 FYN FZD3 FZD7 G3BP1 GABARAPL1 GABBR2 GALNT13 GALNT3 GAPVD1 GAS2L3 GATA3 GATA6 GBE1 GCLC GDAP2 GEM GFOD1 GFPT1 GFRA1 GHR GJA3 GLI3 GLIS3 GLRX3 GLRX5 GLYATL2 GMPS GNAQ GNB1L GNG11 GOLGA4 GPAM GPATCH2 GPC4 GPD1L GPHN GPR12 GPR157 GPR75-ASB3 GPRIN3 GPX4 GTF2A1 GTF2H2 GUCD1 GUCY1A1 GUCY1A2 GULP1 GXYLT1 HACD1 HACE1 HAPSTR1 HAUS3 HDIP1 HECA HEG1 HELB HELLS HERPUD2 HIBADH HIBCH HIVEP1 HIVEP2 HK1 HLX HMG20A HMGA2 HMGCS1 HMGN3 HNRNPA2B1 HNRNPLL HS2ST1 HSPA4 HTR7 HTRA1 HTT IBTK IFIT3 IFIT5 IFNLR1 IFT56 IGF1R IGFBP2 IGSF11 IKZF2 INA ING3 INPP4B INSM1 INTS7 INTU IPO11 IPO5 IPO8 IRF2 IRF2BP2 IRF4 IRS2 ISM1 ISOC1 IST1 ITGA4 ITGA8 ITPRID2 ITPRIPL1 JADE3 JCAD JDP2 JPH1 KANK1 KAT6A KATNIP KBTBD8 KCNAB2 KCNG3 KCNJ8 KCNK1 KCNK2 KCNK5 KCNMB4 KCTD3 KDM4B KDM4C KDM4D KHDRBS3 KIAA0040 KIAA1549 KICS2 KIF21A KIN KIT KITLG KLF12 KLF3 KLHL14 KLHL15 KLHL3 KLHL31 KSR2 L3MBTL3 LAMC1 LAPTM4B LARP4B LARS2 LBR LCA5 LCLAT1 LEPR LEPROT LHFPL6 LIMS3 LIN9 LINGO1 LIPG LMBRD2 LMCD1 LMNB1 LMO4 LMO7 LNX2 LPAR1 LPAR3 LPGAT1 LPIN1 LPIN2 LPXN LRIG2 LRP6 LRRC20 LRRC27 LRRC58 LRRC8B LSM14A LSM3 LYPD1 LYPD6 LYPD6B LYRM1 LYSMD2 MACIR MACROH2A1 MAD2L1 MAGEF1 MAL2 MALT1 MAML2 MAMLD1 MAN1A1 MAP2K4 MAP3K21 MAP3K7 MAP4K3 MAP4K4 MAPK1 MARS2 MB21D2 MBD2 MBD5 MBNL1 MBOAT1 MBTPS2 MCCC2 MCM9 MCTP2 MDM4 MECOM MED13L MED17 MED28 MED30 MEIS1 MELK MET METTL15 METTL4 METTL8 MFF MFHAS1 MFSD1 MICAL2 MID1 MINAR1 MINDY3 MITD1 MITF MLLT3 MMADHC MMD MME MMS22L MMUT MND1 MOSMO MPC2 MPDZ MPLKIP MRAS MRE11 MRPS6 MRRF MRTFB MSI2 MSL2 MTDH MTMR10 MTR MTX3 MXI1 MXRA7 MYBL2 MYEF2 MYO1B MYO6 MYOZ1 NAA30 NAB1 NACA2 NACC2 NAF1 NALCN NALF2 NBAS NCALD NCK1 NCK2 NCOA2 NCS1 NDFIP1 NDFIP2 NDUFA1 NDUFA9 NEBL NEDD4 NEFL NEIL3 NEK1 NEK7 NENF NEO1 NF1 NFATC1 NFATC2 NFIA NFKBIZ NFRKB NHLRC2 NNT NOAZFP NOL10 NOL9 NOVA1 NPAS3 NPIPB5 NPM1 NPTN NR1D2 NRCAM NRG2 NRIP1 NRN1 NRP1 NSDHL NSMCE2 NSRP1 NSUN3 NT5DC3 NTN1 NUBPL NUDT19 NUDT9 NUFIP2 NUS1 NXT2 ODF2L ODR4 OGDH ONECUT2 OPHN1 ORC6 OSBPL3 OXCT1 OXR1 PAG1 PALD1 PANK1 PANX1 PARD3 PARD3B PARN PARP12 PARPBP PARVA PAWR PAX3 PBX3 PCDH18 PCDH7 PCGF5 PDCD10 PDCD6IP PDE4D PDGFC PDLIM5 PDZD8 PERP PGM2L1 PGRMC2 PGS1 PHLPP1 PHTF2 PIBF1 PIGK PIGN PIK3R1 PIKFYVE PINX1 PIP4K2A PIR PITPNB PITX1 PJA2 PKIB PKP4 PLAG1 PLEKHM2 PLPP3 PLS3 PLXDC2 PLXNB1 PMP22 POLA1 POLQ POLR1A POLR3B POT1 PPA2 PPARG PPARGC1B PPIA PPIL6 PPM1A PPM1L PPME1 PPP1R12A PPP1R12B PPP1R14C PPP1R15B PPP2R2A PPP2R5E PPP3CA PPP4R4 PPP6R3 PRCC PRDM10 PRDM13 PRDM15 PRDM6 PRDX6 PREX2 PRIM2 PRKAA2 PRKCH PRKCI PRKD1 PROX1 PRR15 PRRC1 PRRX1 PRSS12 PRXL2B PSAT1 PSD3 PSMB1 PSMD10 PTBP2 PTCD2 PTCHD1 PTER PTGER2 PTGFR PTGFRN PTGR3 PTPN11 PTPN13 PTPRD PTPRF PTPRJ PTPRU PUDP PUM1 PURG PXDN PYGO1 QKI QPCT QSOX1 R3HDM1 RAB11A RAB11FIP2 RAB18 RAB28 RAB3IP RAB40AL RAB8B RABGGTB RABL3 RAD21 RAD23B RAD54B RALB RALGAPA1 RALGPS2 RAMP1 RAP2C RASA3 RASEF RASGEF1B RB1CC1 RBM26 RBM27 RBM33 RBM41 RBM47 RBMS1 RBMS3 RCAN1 RELCH REPS1 REPS2 RFK RFX6 RGPD5 RGS4 RHBDD1 RICTOR RIMS3 RIPK2 RNF103 RNF115 RNF135 RNF144B RNF152 RNF217 RNGTT ROBO1 ROBO2 ROCK1 ROR1 RPAP2 RPAP3 RPL41 RPN1 RPP30 RPS29 RPS6KA5 RPS6KA6 RPS6KC1 RPS6KL1 RRM1 RRP36 RSU1 RTKN2 RTN4 RUNX1 RXRA RYBP SACK1F SACS SASH1 SATB2 SCAF4 SCARA5 SCD5 SCML2 SCN9A SCYL2 SDHAF3 SDK1 SEC23A SEC24B SEC62 SEC63 SEL1L SELENOI SEMA3A SEMA3C SENP7 SEPHS1 SEPSECS SERBP1 SESN1 SESTD1 SETD3 SF3B1 SF3B3 SFMBT2 SFT2D1 SFT2D2 SFXN1 SGCB SGO2 SH3BGRL2 SH3GL2 SH3GL3 SH3GLB1 SH3RF1 SHC4 SHLD1 SHOC2 SHQ1 SIM1 SIPA1L1 SIPA1L2 SIX4 SKAP2 SKIC3 SKIL SLAIN1 SLAIN2 SLC12A2 SLC16A10 SLC16A6 SLC16A7 SLC1A3 SLC22A15 SLC23A2 SLC25A28 SLC2A13 SLC30A6 SLC33A1 SLC35A5 SLC35B4 SLC35D2 SLC35F1 SLC35F2 SLC36A4 SLC38A1 SLC38A6 SLC38A9 SLC39A10 SLC39A11 SLC39A9 SLC4A4 SLC4A8 SLC6A15 SLC71A2 SLC7A1 SLC7A11 SLCO3A1 SLIT2 SLITRK5 SLK SLMAP SMAD2 SMAD5 SMAD6 SMAP2 SMARCA2 SMARCA5 SMARCAD1 SMC6 SMCHD1 SMIM10L1 SMIM3 SMOC1 SMS SNAP23 SNAP91 SNCA SND1 SNX13 SNX18 SNX7 SOCS5 SOD2 SORL1 SOX21 SOX5 SP3 SPICE1 SPIN1 SPINT1 SPOCK1 SPOP SPRED1 SPRING1 SPRY2 SPSB1 SPTBN1 SPTLC1 SPTSSA SPTSSB SRBD1 SREK1 SRGAP2B SRGAP2C SRP72 SRSF5 SS18 SSBP2 SSX2IP STAC STAM STAU2 STIM2 STK17B STK26 STK33 STK39 STS STX16 STX3 STXBP4 STXBP5 STXBP6 SUB1 SUCO SUDS3 SUGT1 SUSD6 SYNE1 SYNE3 SYT14 SYT6 TAB3 TACC2 TAF2 TAF4B TAPT1 TBC1D1 TBC1D15 TBC1D16 TBC1D22A TBC1D30 TBC1D32 TBC1D4 TBC1D5 TBCA TBCEL TBK1 TBL1X TBL1XR1 TCAF2 TCF4 TCF7L2 TDRD3 TEC TENM4 TENT2 TET2 TEX15 TFAM TFDP1 TFPI2 THAP12 THRB THSD1 TIAL1 TIAM1 TIGAR TIPARP TJP1 TK2 TLE1 TLE3 TLR5 TM9SF2 TM9SF3 TMED2 TMED3 TMEFF2 TMEM106B TMEM117 TMEM126A TMEM135 TMEM144 TMEM161B TMEM170B TMEM187 TMEM260 TMEM62 TMTC1 TMTC2 TMTC3 TMX3 TMX4 TNFAIP8 TNFRSF11A TNFRSF17 TNFRSF21 TNIK TNKS TNS3 TOMM7 TPBG TRAK2 TRAM1 TRAPPC8 TRIM33 TRIM71 TRIM9 TRIP11 TRIP12 TRIQK TRPM5 TRPS1 TSC22D2 TSEN15 TSHZ1 TSHZ3 TSLIG3A TSN TSNAX TSPAN14 TSPAN6 TTC27 TTC7B TTLL9 TTYH3 TULP4 TWIST2 TWSG1 TXLNB TXNDC16 TXNL1 TXNRD1 U2SURP UAP1 UBA2 UBASH3B UBE2G2 UBE2H UBE2J1 UBE2V2 UBE3C UBE3D UBL3 UBQLN1 UBQLN2 UBR1 UBXN8 UCHL5 UCK2 UGT8 UNC13B USP10 USP12 USP13 USP25 USP32 USP38 USP46 USP6NL UST UTP18 UTRN VAMP4 VAPB VAV2 VAV3 VAX1 VEGFA VEGFC VGLL3 VGLL4 VLDLR VMA21 VPS13A VPS13C VPS50 VPS53 WAC WASF1 WASL WDHD1 WDR11 WDR3 WDR44 WDR59 WT1 WWC2 XPNPEP3 XPO6 XRCC4 XRN1 YAP1 YBX3 YIPF5 YIPF6 YPEL2 YTHDC2 ZBTB49 ZBTB7C ZC2HC1A ZC3H12C ZC3H8 ZCCHC9 ZDHHC14 ZDHHC21 ZEB1 ZEB2 ZFAND3 ZFAND5 ZFAT ZFHX4 ZFX ZFYVE27 ZMAT3 ZNF107 ZNF136 ZNF148 ZNF292 ZNF326 ZNF367 ZNF426 ZNF462 ZNF510 ZNF516 ZNF521 ZNF536 ZNF550 ZNF589 ZNF606 ZNF608 ZNF622 ZNF627 ZNF638 ZNF664 ZNF711 ZNF718 ZNF76 ZNF92 ZNHIT6 ZNRF1 ZSCAN30 ZSWIM6 ZW10 ZZZ3

Column: mmc2.xlsx-MISO_events-Gene
Caption: See also Figures S3 and S4 and **Table S2**  Table S2. Genes Regulated in a SCAF4 or SCAF8-Dependent Manner, Related to Figures 3, 5, and 6
Genes (1269): AAK1 ABCA7 ABCB7 ABCB9 ABCC1 ABCC10 ABCC5 ABHD1 ABHD11 ABHD3 ABLIM3 ABR ACACA ACACB ACAD10 ACAD8 ACADVL ACAT1 ACOT11 ACSF2 ACSS2 ACTR3B ACVR1C ADAMTS10 ADAMTS13 ADAMTS3 ADARB1 ADAT1 ADD3 ADGRG6 ADGRL3 ADK AGAP3 AGBL3 AGK AGO3 AGTPBP1 AHI1 AIG1 AK2 AK5 AK7 AKAP13 AKAP6 AKAP8L AKAP9 AKR1A1 ALDH1L1 ALKBH3 ALPK1 ALPL AMACR AMMECR1 ANAPC10 ANK3 ANKIB1 ANKMY1 ANKRA2 ANKRD10 ANKRD13A ANKRD44 ANKRD46 ANTXR1 ANXA2 AOPEP AP1G2 AP2A2 AP2B1 AP3B1 AP3B2 APBB2 APLF APLP1 ARB2A ARHGAP17 ARHGAP22 ARHGAP26 ARHGAP4 ARHGAP5 ARHGEF1 ARHGEF2 ARHGEF9 ARID1B ARIH2 ARK2C ARL13B ARL5A ARMC2 ARMC6 ARMC8 ARMCX4 ARMH3 ASPH ASRGL1 ATF7IP2 ATG13 ATG16L2 ATG4B ATG4C ATG7 ATG9A ATG9B ATM ATOSA ATP1A1 ATP2C1 ATP6V1E2 ATP9B ATPAF2 ATRX ATXN1 ATXN7L1 AZIN2 B4GALT4 B4GALT7 BACH1 BACH2 BAIAP3 BBS1 BBS9 BCAP29 BCAS3 BCAT1 BCL11A BCL2L13 BCL9 BEST1 BICD1 BLM BLTP2 BMPR2 BNIP2 BPTF BRD9 BRF1 BRI3 BRWD1 BTBD2 BTC BTD BTF3L4 BUB1 BZW2 C18orf54 C19orf25 C1R C8orf34 CA8 CACNA2D2 CADM1 CALCOCO2 CANT1 CASK CASP8 CASP8AP2 CAST CASZ1 CATSPER2 CC2D2A CCDC122 CCDC126 CCDC14 CCDC159 CCDC163 CCDC191 CCDC30 CCDC32 CCDC40 CCDC88C CCDC90B CCND3 CCNDBP1 CCSER2 CD24 CDC23 CDC42BPA CDC42SE1 CDH23 CDHR3 CDK18 CDK19 CDKAL1 CDNF CELF2 CENPH CENPO CEP128 CEP290 CEP44 CEP57L1 CERT1 CFAP119 CFAP221 CFAP43 CFLAR CGNL1 CHD2 CHEK1 CHMP4A CHN1 CHN2 CHRD CIRBP CIT CKLF-CMTM1 CLCN2 CLCN6 CLEC18A CLMN CLPTM1 CLUL1 CMC1 CMC2 CNEP1R1 CNOT1 CNOT10 CNOT8 CNTLN CNTNAP3B CNTROB COBLL1 COG3 COL19A1 COL4A6 COL5A1 COL8A1 COPZ2 COQ6 CORIN CORO1C CORO7 COX10 COX17 CPEB1 CPED1 CPLANE1 CPM CPVL CPZ CRACDL CRACR2A CRAMP1 CREBRF CRELD1 CREM CSF1 CSGALNACT1 CSNK1D CTSK CTSW CUL9 CWC27 CXADR CXCL16 CYBRD1 CYLD CYP1B1 CYP20A1 CYP27B1 CYP3A5 DAAM1 DAG1 DALRD3 DAPK1 DARS1 DCAF11 DCAF6 DDR1 DDX3X DDX55 DECR1 DEF8 DEGS2 DENND2B DENND4A DENND5B DEPDC5 DGKD DHDDS DHRS9 DHX8 DIAPH2 DIAPH3 DIDO1 DIS3L2 DIXDC1 DLG1 DMAC2L DMAP1 DMD DMKN DNAH14 DNAH17 DNAH7 DNAI4 DNAJB14 DNAJB6 DNAJC10 DNAJC12 DNAJC13 DNAJC22 DNAJC24 DNAJC27 DNAJC6 DNAL4 DNHD1 DOCK1 DOCK5 DOCK6 DOCK7 DOK1 DPH7 DPP9 DPY19L4 DRC3 DRC4 DRC9 DST DTNA DTNB DTX1 DYNC1I1 DYRK1A ECM1 ECPAS EDIL3 EDRF1 EEF1D EFCAB14 EFHB EHMT1 EIF2B3 EIF2B5 EIF3K EIF4E3 EIF4G2 EIF4G3 ELAC1 ELK4 ELMO1 ELMO2 EMID1 EML1 ENDOV ENO4 ENTPD6 ENY2 EPB41 EPB41L4A EPC2 EPHA10 EPHA6 EPHB6 EPS8L1 ERAP2 ERBB3 ERBB4 ERC1 ERCC8 ERV3-1 ESR2 ETNPPL ETV2 ETV5 EVC EXOC4 EXOC7 FAAP24 FAM107B FAM110B FAM114A2 FAM131B FAM135A FAM13A FAM13C FAM151B FAM171A2 FAM184A FAM193A FAM53A FANCA FANCI FARP1 FARP2 FAXDC2 FBL FBLN1 FBN2 FBXL2 FBXL3 FBXL5 FBXO25 FBXO38 FBXW11 FCHSD1 FCN3 FGD3 FGF13 FGFR2 FHIP2B FIG4 FIGNL1 FKBP15 FKBP7 FLT1 FMO4 FNDC3B FNIP1 FOXK2 FOXP2 FRAS1 FRMD4B FRMD5 FRS2 FRY FRYL FSCN2 FSD1L FSTL1 FSTL4 FYN G3BP2 GAD1 GAK GARIN5A GART GATB GEMIN6 GET1 GGA1 GGA3 GIGYF2 GIPC1 GIT2 GLCCI1 GLI2 GLI3 GLOD4 GLS GMDS GNAO1 GNAS GNB5 GNG2 GNPNAT1 GOLGA6L7 GOLM2 GON4L GOSR2 GP6 GPAT4 GPATCH2 GPATCH2L GPBP1L1 GPM6A GPR132 GPR156 GRAMD1A GRIN2C GRIN3B GRIPAP1 GRN GSDMB GSTZ1 GTF3C2 GTF3C3 HACL1 HAPSTR1 HARS2 HAUS2 HBS1L HDAC5 HDAC8 HDGFL3 HDLBP HEATR5A HECTD2 HECTD4 HELZ HEXA HEXB HGF HHAT HIP1 HIPK1 HMCN1 HMGA2 HMGCLL1 HMGN1 HMGN5 HMGXB3 HNRNPR HOMER2 HOOK2 HP1BP3 HPCAL4 HPGD HS2ST1 HSD3B7 HSDL1 HSF4 HTT HYCC2 HYDIN IDE IDUA IFI44L IFRD1 IFT122 IFT57 IGF2BP3 IKZF2 IKZF4 IL17RA IL17RC IL17RE INPP4B INTS12 INTS6 INTS7 IP6K2 IQCE IQCH IRF9 ITFG1 ITFG2 ITGA1 ITGA10 ITGB3BP ITPKB ITPR1 ITSN1 JAG1 JAKMIP2 JHY JMJD1C JMJD8 KALRN KANSL1 KANSL1L KAZALD1 KBTBD3 KCNH1 KCNK2 KCNMA1 KCNQ2 KCNQ5 KDELR2 KDM4B KHDRBS3 KIAA0319L KIAA1328 KIF13A KIF13B KIF17 KIF21A KIFBP KIFC3 KLF6 KLHL32 KLHL7 KMT5C KNDC1 KPNA5 KRABD5 KRIT1 L3HYPDH LAMA3 LAMA4 LAMB1 LARP1B LBX2 LCA5L LCAT LCLAT1 LCMT1 LDAH LDHC LEPR LEPROTL1 LETM2 LGALS8 LGI4 LGMN LHFPL4 LHPP LIMCH1 LIMK2 LIMS1 LIN7B LIPE LIPG LLGL2 LMBR1 LMF1 LMTK1 LOXL3 LPAR2 LPCAT2 LPCAT4 LPIN1 LPXN LRCH3 LRPPRC LRRC32 LRRC34 LRRC37A3 LRRC41 LRRC49 LRRC69 LRRC7 LRRFIP2 LRRK2 LRRTM4 LSAMP LTBP4 LUC7L3 LY6E LYPD6B MACROD1 MACROD2 MACROH2A2 MAEA MAGI1 MAGI3 MAMDC4 MAN2A2 MANBA MAP3K12 MAPK8 MAPKAP1 MAPKBP1 MARK3 MARVELD2 MATCAP2 MBD5 MBNL1 MBTPS2 MCF2L MCF2L2 MCM7 MCM9 MCTP1 MCTP2 MDFIC MDM4 MECP2 MED13 MED15 MEF2A MEGF11 METTL2B METTL8 MGAT1 MGST2 MICALL2 MICOS10 MICU1 MIF4GD MIGA2 MIPOL1 MITD1 MLKL MMAA MMP11 MMP17 MMP25 MNAT1 MOK MORN1 MPP1 MPPE1 MPPED2 MPRIP MPV17 MRPL42 MRTFA MSH6 MSRB3 MTBP MTIF3 MTMR11 MTMR8 MTRF1 MTRF1L MTSS1 MX1 MYO10 MYO15B MYO18A MYO1D MYO1E MYO3A MYOZ3 N4BP2L2 NAF1 NAIP NARF NBEAL2 NBPF3 NCAM1 NCKAP1 NCOA1 NCOR2 NDUFA10 NDUFA9 NDUFB5 NDUFB9 NDUFS2 NEBL NEDD4L NELL2 NFASC NFAT5 NFATC1 NFATC2 NFATC4 NFIA NFS1 NFYC NHLRC2 NIPAL3 NKAPD1 NLRC5 NMRK1 NOL11 NOL4L NOSIP NOTCH2 NOVA1 NPIPB3 NPIPB4 NPIPB5 NR2C1 NREP NRF1 NSD1 NSL1 NSMAF NSMCE2 NT5C2 NTAN1 NTM NUCB2 NUP160 NUP210 NUP62CL ODAD3 ODF2 ODF2L OGFOD3 OLFML1 ORC4 OS9 OSBPL6 OSTM1 P4HA3 PABIR3 PAIP1 PAM PAQR5 PARD3 PARD3B PARP12 PARP8 PATJ PAX6 PBX3 PCBP3 PCDH9 PCLO PCMTD1 PCNX2 PCSK4 PDE4D PDE4DIP PDE9A PDGFRA PDHX PDK2 PDLIM5 PDSS2 PFDN5 PGAP2 PHACTR2 PHACTR4 PHC3 PHF19 PHF20L1 PHF21A PHKB PHLDB3 PI4KA PIGB PIGL PIGN PIK3C3 PIK3CD PIK3R5 PINX1 PIPOX PITPNA PKD1 PKD1L2 PKIA PKMYT1 PKP2 PKP4 PLB1 PLCB1 PLCB2 PLCXD1 PLCXD2 PLEKHA1 PLEKHA5 PLEKHO1 PLK3 PLXDC1 PLXNA4 PLXNC1 PLXND1 PMPCB PMS1 PNKD PNN POFUT3 POLR3E POR PPAN PPHLN1 PPIG PPIP5K1 PPL PPM1N PPP1R12B PPP2R3C PPP2R5C PPP4R4 PPP5C PPP6R3 PRDM1 PRDM6 PRELID2 PRICKLE1 PRKAB1 PRKAR1A PRKCE PRKD2 PRKD3 PROSER3 PRPF40B PRRC2C PRTFDC1 PRTG PRUNE2 PSD PSMC5 PSPH PTCD2 PTCHD4 PTDSS2 PTK2 PTPA PTPN11 PTPN6 PTPN9 PTPRM PTPRS PUS7L PXN QTMAN R3HDM1 RAB26 RAB28 RAB3GAP2 RAB4B RAB7B RABGAP1L RABL2A RAD23A RAD51B RAD51C RAD54L RAI14 RALGAPA1 RAMP2 RANBP17 RAP1A RAPGEF6 RAPH1 RASSF8 RBBP4 RBM23 RBM3 RBM6 RCOR1 REC8 RECK RELB RELL1 RFNG RFX2 RGS12 RGS5 RHOT2 RIBC2 RICTOR RIDA RIMKLB RIN3 RIOK3 RIPOR2 RNF121 RNF126 RNF146 RNF157 RNF182 RNF215 RNF217 RNPEPL1 RO60 ROBO3 ROPN1B ROR2 RPAIN RPAP3 RPL22L1 RPL31 RPS3 RPS4X RPTOR RSF1 RSKR RUBCN RUFY1 RUNDC3A RUNX1T1 RUNX2 S100PBP SAFB2 SAMD12 SANBR SBF2 SCAPER SCART1 SCLT1 SCLY SCN5A SCP2 SCUBE1 SDCCAG8 SEC22C SEC24A SELENOI SEMA3D SEMA6D SENP1 SENP7 SERGEF SETD5 SETD6 SETD7 SF1 SF3B2 SFT2D1 SFXN5 SGCE SGO2 SGSH SH3YL1 SHF SHISAL2B SHKBP1 SHLD1 SHPRH SHQ1 SIDT2 SIK3 SIL1 SIPA1L1 SLC11A2 SLC12A4 SLC12A6 SLC16A5 SLC20A2 SLC22A31 SLC25A29 SLC26A1 SLC2A10 SLC2A13 SLC2A8 SLC30A5 SLC30A6 SLC35A5 SLC38A9 SLC41A3 SLC44A1 SLC52A2 SLC5A6 SLC66A2 SLC67A1 SLC6A12 SLC6A15 SLC7A8 SLC9A5 SLC9B2 SLCO3A1 SLCO5A1 SLTM SMAD6 SMARCAD1 SMC4 SMIM8 SMPD1 SMYD3 SNAP23 SNUPN SNX13 SNX17 SOBP SON SORBS2 SOS2 SOX5 SOX6 SP110 SPAG16 SPAG5 SPATS2 SPG11 SPOP SPTBN4 SRCIN1 SSX2IP ST3GAL5 ST3GAL6 ST6GAL1 ST7L ST8SIA1 ST8SIA5 STAT1 STAU2 STEAP2 STIM1 STK10 STK16 STK32C STPG1 STX2 STXBP1 STXBP4 STXBP5L SUGCT SUPT20H SUPT5H SUPV3L1 SUSD1 SYN1 SYNJ1 SYNRG SYT14 SYTL2 SZT2 TACC2 TADA2A TAF1C TANC2 TANK TASOR2 TATDN3 TBC1D1 TBC1D15 TBC1D31 TBC1D5 TBC1D9B TBCK TBL1X TBL2 TCAIM TCEA3 TCEANC TCF25 TCP11L2 TDRKH TEAD4 TECPR2 TET2 TFDP1 THAP6 THEM4 THNSL2 THOC1 THOC3 TIAM2 TKT TLE4 TLE6 TLK2 TLL2 TMCO4 TMED2 TMEM11 TMEM129 TMEM131L TMEM14B TMEM185A TMEM218 TMEM25 TMEM67 TMEM68 TMEM87A TNC TNFRSF11A TNIK TNKS TNS2 TOM1L2 TOP3B TOPBP1 TP53I11 TPD52L1 TPM1 TPM2 TPM3 TRAFD1 TRAPPC2L TRAPPC9 TRDMT1 TRDN TRIB2 TRIM2 TRIM27 TRIM3 TRIM37 TRIM4 TRIM45 TRIM9 TRMT2A TRMT44 TROAP TRPC1 TRPC4 TRPM3 TRPV2 TRUB1 TSC22D4 TSN TSNARE1 TSNAXIP1 TSPAN1 TSPAN31 TSPAN4 TTC23 TTLL11 TTLL5 TUBB6 TUBE1 TUSC2 TVP23C TXNRD2 TYW5 UBA3 UBE2C UBE2V1 UBXN2B UCHL1 UHRF2 UMAD1 UQCRC2 UROS USP10 USP12 USP15 USP32 USP4 USP40 USP45 USP6NL UVSSA VCF1 VDR VEZT VIRMA VPS13A VPS35L VPS53 VRK1 VTI1A VWA8 WASHC5 WDFY3 WDPCP WDR24 WEE1 WIPF1 WSB2 WWOX WWP2 XKR6 XRCC3 XRCC4 XRN1 XRRA1 YAE1 YBEY YBX3 YPEL4 YY1AP1 ZBTB35 ZBTB38 ZBTB49 ZC2HC1A ZC3H18 ZC3HAV1 ZDHHC17 ZDHHC4 ZEB1 ZFAND3 ZFAND4 ZFHX4 ZFPM2 ZFYVE28 ZGRF1 ZMYM6 ZMYND11 ZNF101 ZNF160 ZNF180 ZNF195 ZNF232 ZNF251 ZNF254 ZNF28 ZNF280D ZNF333 ZNF334 ZNF33B ZNF34 ZNF346 ZNF35 ZNF383 ZNF385B ZNF451 ZNF519 ZNF536 ZNF544 ZNF573 ZNF577 ZNF585A ZNF586 ZNF627 ZNF638 ZNF664 ZNF678 ZNF706 ZNF707 ZNF709 ZNF717 ZNF74 ZNF778 ZNF827 ZNF875 ZNF91 ZNG1A ZRANB3 ZSCAN2 ZSCAN5A ZSWIM8 ZZZ3

Column: mmc2.xlsx-3Seq_CS_RED_scores-gene_id; mmc2.xlsx-3Seq_CS_RED_scores-symbol
Caption: See also Figures S3 and S4 and **Table S2**  Table S2. Genes Regulated in a SCAF4 or SCAF8-Dependent Manner, Related to Figures 3, 5, and 6
Genes (408): AAK1 ABCC5 ABHD3 ACACA ACAT1 ACTR3B AGAP3 AGK AIG1 AK2 AKAP13 ALDH1L1 ALKBH3 AMMECR1 ANKMY1 ANKRD10 ANKRD46 ANTXR1 APBB2 ARID1B ARIH2 ARL5A ARMC8 ARMH3 ASPH ASRGL1 ATG13 ATG4B ATP2C1 ATP9B ATPAF2 ATRX ATXN1 ATXN7L1 B4GALT7 BACH1 BACH2 BCAP29 BCAT1 BCL11A BCL2L13 BLM BPTF BRF1 BRWD1 BUB1 C19orf25 CACNA2D2 CADM1 CASK CAST CASZ1 CC2D2A CCDC88C CCDC90B CDC23 CDC42BPA CDC42SE1 CDK19 CERT1 CHD4 CHEK1 CHN1 CIRBP CIT CLMN CNOT1 CNOT8 CNTLN COG3 CORO1C CPLANE1 CRELD1 CREM CSNK1D CTNND1 CWC27 CXADR CYP20A1 DAAM1 DAG1 DCAF6 DDX55 DEF8 DEGS2 DENND5B DHDDS DIAPH3 DIDO1 DLG1 DMAC2L DMKN DNAH14 DNAJB14 DNAJB6 DNAJC10 DNAJC12 DNAJC22 DOCK5 DOCK6 DOCK7 DPP9 DST EFCAB14 EHMT1 EIF2B3 EIF3K EIF4E3 EIF4G2 EIF4G3 ELK4 ENTPD4 ENY2 ERAP2 ETV5 EXOC7 FAM107B FAM114A2 FAM131B FAM13A FANCA FARP1 FARP2 FBXL3 FBXL5 FBXO16 FBXW11 FCHSD1 FGFR2 FIGNL1 FKBP7 FOXK2 G3BP2 GART GEMIN6 GET1 GGA3 GGACT GIGYF2 GLI3 GLOD4 GNAS GNB5 GNPNAT1 GPATCH2 GPBP1L1 GPM6A GRAMD1A GTF3C2 GTF3C3 HACL1 HBS1L HDAC5 HDAC8 HECTD4 HELZ HIP1 HMGN5 HOMER2 HP1BP3 HSDL1 HTT IDE IFT57 INTS6 INTS7 IP6K2 IQCE ITFG1 ITGB3BP ITSN1 JAG1 KANSL1 KHDRBS3 KIAA0319L KIF13A KIFBP KLHL7 KRABD5 LAMA4 LAMB1 LARP1B LDAH LEPROTL1 LHFPL4 LHPP LLGL2 LMBR1 LMF1 LPCAT4 LPIN1 LRPPRC LRRC41 LRRFIP2 LUC7L3 MACROH2A2 MAGI1 MANBA MAP3K12 MAPK8 MAPKAP1 MARK3 MDM4 MECP2 MED13 MEF2A MEGF11 METTL2B METTL8 MICALL2 MITD1 MOK MORN1 MPPE1 MRPL42 MSRB3 MTIF3 MTRF1L MYO10 N4BP2L2 NAF1 NCAM1 NCKAP1 NCOA1 NDUFA10 NEBL NEDD4L NFIA NFYC NIPAL3 NOTCH2 NR2C1 NRF1 NSL1 NT5C2 NUCB2 NUMB NUP160 NUP210 ODAD3 ODF2 ODF2L OGFOD3 ORC4 OSBPL6 PARD3 PAX6 PCBP4 PCDH9 PDK2 PDLIM5 PDSS2 PHACTR4 PHF19 PHF20L1 PHF21A PHKB PIGN PKP4 PLEKHA1 PNN POFUT3 PPIG PPP2R5C PPP6R3 PRICKLE1 PRKAR1A PRKD3 PRRC2C PSPH PTCD2 PTK2 PTPN9 PUS7L RAB3GAP2 RABGAP1L RAD51C RALGAPA1 RAPH1 RBM23 RERG RFX2 RIMKLB RNF121 RNF126 RNF157 RO60 RPAIN RPAP3 RPL22L1 RPTOR RSF1 S100PBP SBF2 SCP2 SCUBE1 SDCCAG8 SEC22C SEC24A SELENOI SENP1 SERGEF SETD5 SETD6 SETD7 SFXN5 SHLD1 SHQ1 SIK3 SIPA1L1 SLC11A2 SLC12A6 SLC20A2 SLC30A6 SLC35A3 SLC38A9 SLC41A3 SLC66A2 SLC6A15 SLC9B2 SLIT2 SLTM SMAD5 SMC4 SMYD3 SNX13 SNX17 SOBP SON SPOP SRCIN1 SSX2IP ST7L STAT1 STAU2 STK16 STK32C STPG1 STX2 SUPT20H SUSD1 SYNRG TADA2A TAF1C TANC2 TATDN3 TBC1D15 TBC1D9B TBL2 TDRKH TFDP1 THEM4 TKT TLK2 TMCO4 TMED2 TMEM185A TMEM87A TNFRSF11A TNIK TNKS TOM1L2 TOPBP1 TPM2 TPM3 TRAPPC2L TRDMT1 TRIM27 TRIM45 TRIM9 TSC22D4 TSN TTC23 TUSC2 TXNRD2 TYW5 UBA3 UCHL1 USP45 USP6NL VCF1 VEZT VPS13A VPS53 VRK1 WDFY3 WIPF1 WSB2 WWOX XRCC3 YBX3 ZBTB35 ZC3HAV1 ZEB1 ZFYVE28 ZMYM4 ZNF232 ZNF28 ZNF280D ZNF334 ZNF33B ZNF395 ZNF519 ZNF536 ZNF74 ZNF827 ZNF91 ZSCAN5A

Column: mmc2.xlsx-IpA_3Seq-hg38_symbol; mmc2.xlsx-IpA_mRNA-Seq-hg38_symbol
Caption: See also Figures S3 and S4 and **Table S2**  Table S2. Genes Regulated in a SCAF4 or SCAF8-Dependent Manner, Related to Figures 3, 5, and 6
Genes (661): AAR2 AATF ABCB1 ABCD3 ABCG1 ACO2 ACOX3 ACTG1 ADCY7 ADD1 ADD3 AFG3L2 AGO3 AIMP1 AKT3 ALG13 ANAPC16 ANAPC7 ANGEL2 ANKLE2 ANKRD10 ANKRD11 ANKRD13C ANKRD17 AP1S2 AP2B1 AP3M2 APAF1 APBB1IP API5 APPL1 AQR ARB2A AREL1 ARFGEF1 ARFIP1 ARGLU1 ARHGAP15 ARHGEF7 ARID1B ARID4B ARIH2 ARK2N ARMC8 ARPP19 ASAP1 ASCC3 ASH1L ASH2L ATAD2B ATE1 ATF6 ATF7IP ATF7IP2 ATG2B ATP9B BACH2 BAZ1B BAZ2A BBS2 BCL2 BFAR BICDL1 BIRC6 BLTP3B BPTF BRD10 BRD7 BRK1 BRWD1 BSDC1 BTAF1 BTN3A1 C11orf58 C21orf91 C6orf62 CA5B CAMTA1 CANX CARNMT1 CASK CAST CBL CBLB CCDC66 CCDC93 CCT4 CD200 CD44 CD58 CD96 CDC123 CDC42 CDC73 CDK13 CELF2 CEMIP2 CENATAC CENPC CEP104 CERK CHAF1A CHD7 CHD8 CHP1 CHTOP CIRBP CLASP1 CLIP1 CLTB CMTM7 CNIH4 CNOT1 CNOT10 CNPY3 CNST COG3 COMMD10 COPB1 COPG1 COTL1 CREBRF CSNK1G2 CTR9 CTSC CTSS CUL1 CUL3 CUL4A CUL5 CUX1 CYB5R4 CYFIP2 CYP4V2 DCAF16 DCP2 DDHD1 DDHD2 DDX60L DEF8 DELE1 DENND3 DENND4A DENND5A DESI2 DHX15 DHX16 DHX36 DHX38 DICER1 DIDO1 DLG1 DNAH1 DNAJB6 DNAJC1 DNHD1 DOCK2 DOT1L DPP8 DPY19L1 DYM DYNC1H1 EFR3A EHMT1 EIF2AK1 EIF3H EIF3J ELK3 ELK4 ELMO1 ELMOD3 ELP6 EMSY ENSA EPC1 EPC2 ERCC3 ESYT2 ETNK1 EXOC2 EXOC6 EXOC7 EXTL3 FAM107B FAM120A FAM120AOS FAM120B FAM13B FAM20B FBXL17 FBXL19 FBXL5 FBXO28 FBXO3 FBXO8 FBXW11 FBXW2 FGD3 FLI1 FMR1 FNBP1 FNBP4 FOXK2 FOXN3 FRMD8 FXR1 G3BP2 GALNT10 GALNT2 GCH1 GDAP2 GLS GMFB GMIP GNG2 GPN2 GPR132 GRAMD2B GRK6 GSK3B GTF2E2 GTF2H1 GTF3C2 HAUS2 HBP1 HBS1L HECTD4 HELZ HERC3 HERC4 HERPUD2 HNRNPC HOOK3 HP1BP3 HPS1 IDE IFIH1 IFNAR1 IKZF1 IL12RB1 IL21R ILF3 ILKAP IMMP1L IMMT ING5 INO80D INTS4 INTS8 IQGAP1 ITPKB ITSN2 IVNS1ABP JADE1 JAK1 KARS1 KAT2B KCMF1 KCTD20 KDM4A KDM4B KDM5A KIDINS220 KIF1B KIF2A KIFAP3 KLF3 KLHL20 KLHL24 KLHL28 KLHL6 KLHL7 KMT2A KMT2E KMT5B KPNA5 KRABD3 KRABD5 LAMP1 LAMP2 LATS1 LEMD3 LIMK2 LMBR1 LMNB1 LPIN1 LRRC40 LRRFIP2 LY9 LYST MAP2K2 MAP2K5 MAP3K3 MAP3K8 MAP4K5 MBNL1 MBNL2 MCM6 MCM9 MCPH1 MDH2 MECP2 MED13 MED9 MEF2A MEGF9 MEX3C MGA MGAT4A MIGA1 MIS18BP1 MLXIP MON2 MPHOSPH8 MPRIP MRPL43 MRPS7 MRTFA MSI2 MTHFD2L MTMR9 MTRR MVD MYO1F MYO5A N4BP1 N4BP2L1 NAA16 NAA25 NADSYN1 NARF NCAPH2 NCBP3 NCK2 NCOA2 NCOA5 NCOR2 NDUFA10 NDUFAF7 NECAP2 NEK1 NEK9 NFATC1 NFATC2 NFRKB NIBAN1 NIN NIPAL3 NIPBL NISCH NLRC5 NMRK1 NNT NONO NR1D2 NR2C2 NR3C1 NSD1 NSD3 NT5C2 NUB1 NUDCD3 NUDT21 NUP153 NUP214 NUP42 NUP58 NUP98 OCIAD1 OGDH OPA1 OPTN OSBPL11 OSGIN2 OXCT1 OXR1 PACS1 PAFAH1B1 PAK2 PANK2 PARP12 PARP9 PBRM1 PCGF5 PCIF1 PCM1 PCMTD1 PDCD2 PDE8A PEX14 PEX6 PHF10 PHF20 PHF20L1 PHF3 PHTF2 PIAS2 PICALM PIGX PIK3AP1 PIK3CG PKN2 PLPBP PMEPA1 PML PMS1 PNRC1 POLR1D POU2F1 PPA2 PPARD PPHLN1 PPIG PPM1B PPP1R7 PPP2R1B PPP2R2A PPP2R5C PPP3CC PPP4R3B PRDM2 PRKCE PRMT2 PRRC2C PSIP1 PSKH1 PSMA5 PSMD1 PSMD14 PSME4 PSMF1 PTCH2 PTPN2 PTPRA PTPRJ PUM1 PWWP2A PYM1 R3HCC1L RAB10 RAB11FIP3 RAB22A RAB30 RAB5A RAD1 RAD51C RALA RALGPS2 RASA2 RBBP6 RBM10 RC3H2 RECK REL REV1 RFTN1 RFX7 RIC1 RIF1 RIN3 RIPK1 RNASEH2B RNF111 RNF20 RPA1 RPAP2 RPL29 RPL31 RPN2 RPS18 RPS25 RPS6KC1 RPUSD2 RSF1 RTTN RUNX3 RYBP SAMD4A SART3 SCAF11 SCAF4 SCAPER SDF2 SEC11A SEC22A SEC31A SEC61B SEC62 SEL1L3 SENP2 SENP6 SETDB1 SFSWAP SFT2D1 SGPL1 SH3KBP1 SHOC2 SHPRH SIDT2 SIK3 SLAIN1 SLBP SLC11A2 SLC20A2 SLC22A5 SLC25A25 SLC30A5 SLC37A3 SLC4A7 SLC6A6 SLC9D1 SMAD2 SMAP1 SMAP2 SMARCAD1 SMC3 SMC5 SNX19 SNX4 SORL1 SOS1 SP140L SP3 SPIDR SPPL3 SSBP1 SSBP2 SSH1 SSH2 ST3GAL5 STAG1 STK38 STK4 STMP1 SUN1 SYNJ2 SYNRG TAF1B TAF2 TAF4 TAF8 TANK TAOK3 TARS3 TBC1D22A TBC1D22B TBC1D23 TBC1D2B TBCA TBL1XR1 TBP TCERG1 TCF12 TCF25 TDP2 TENT2 TERF2 TET2 TFDP1 THAP3 TIPRL TM2D1 TMCO4 TMEM126B TMEM131 TMEM156 TMEM181 TMEM245 TMPO TNFRSF10B TNIP1 TNKS TNKS2 TNPO1 TNRC18 TNRC6A TNRC6B TNRC6C TOPBP1 TOR1AIP2 TPP2 TRAK1 TRAPPC10 TRAPPC9 TRIB2 TRIP4 TRPM7 TSC1 TSC22D2 TTC13 TTC17 TTC21B TTF2 TUT4 TUT7 UBAC2 UBAP2L UBE2K UBE2R2 UBE3C UBP1 UBR1 UBR2 UBR5 UBXN4 UFL1 UGCG USP10 USP12 USP19 USP24 USP33 USP34 USP37 USP48 USP8 UTP25 VAMP4 VDAC2 VIRMA VPS13A VPS53 VPS54 VRK2 WDR20 WDR70 WNK1 WWC3 XPO4 XPR1 XTBD1 YAF2 YARS1 YEATS2 YEATS4 ZBP1 ZBTB20 ZC3H6 ZC3HAV1 ZCCHC7 ZDHHC6 ZFAND4 ZFAND5 ZFC3H1 ZFX ZKSCAN5 ZMYM2 ZMYND11 ZNF107 ZNF263 ZNF280D ZNF414 ZNF430 ZNF451 ZNF592 ZNF880 ZRANB1 ZRSR2 ZSWIM6 ZXDC ZZEF1
